Paper: PMC13560153
Gene lists read by software from the paper's tables and supplementary files (Rummagene). Names were converted to human gene symbols, whatever the organism studied; row order is not kept.

Column: 12916_2026_5006_MOESM2_ESM.xlsx-Non-cytolytic-Ensembl_ID
Genes (208): ARHGAP1 GRM4 MPP2 UTF1 TMEM200A CYP4X1 NPTX1 ARMCX1 HSPA2 AFP PRDM1 BBC3 FGFR2 GJC1 ARL10 GGT6 ENPP2 SLC9B2 PRODH2 CLCA1 BANF1 PCED1B NUAK2 CYP2C19 KLKB1 PC TTPA IGFL2 NFATC1 KCNN1 GRID2IP ANKRD18B CDK15 MLIP CIBAR1 SMIM19 UPK1B E2F1 ZNF480 TTLL13 HMGA2 TCN2 EFNA2 NPSR1 ZBED8L ACTL8 TGM3 ABCA10 NTS HOXB13 PTPRB ABI3BP MOGAT2 SNPH QKI SUSD2 LTF JAM3 ZNF587B CFTR HOXA5 CD40 HOXA2 MARK1 DUSP10 TRIB1 LETM2 MB MAPK12 PLAAT2 TEK LAMP3 NPW LIME1 GPATCH3 UFSP1 EPHX1 MYO3B FMNL2 LIN7B KATNAL1 ASB15 PLIN5 EXOC3L4 ZNF114 CAGE1 LOC128125814 SPRY3 PHYHD1 DACH1 GC LMAN1L LANCL3 EFNA3 ALB ARID3B RGS22 ZNF584 S100A5 POLQ SH2D3C CA13 HAPLN3 SIRPA ATP1A4 HSD17B14 SEMA3G RRAS2 SATB1 SLC26A3 ENTPD3 ZSCAN10 EEF1A2 CD93 IGF2BP1 SLC43A3 CCDC30 CXCL1 CXorf49C ABAT GLI2 ARG2 SYPL1 SPNS2 KRABD5 CD74 LIN28B RPS6KA6 TRPA1 NCF2 ETHE1 CORO2B PTGS1 KLHDC7A SFXN2 PALMD MSL3B ARHGAP45 AFM IL33 TAF1D ZNF567 NMUR2 UNC13D SEMA3C TRHDE PHACTR1 FAM89B CELSR3 RIN3 TGFB3 NMNAT2 LGR5 CSF1 GTF2IRD2 CACNA1S LDHAL6B GKN2 SELENBP1 TDRP TULP1 ADH1B ZNF653 GSTA1 TFAP2A ASMTL GSTA2 CYP2B6 ARLN CYP17A1 ECHDC3 REEP1 PHF13 CLDN6 WNK4 ELFN1 PRAMEF17 SLC7A7 VPS9D1 GALNT13 ZFP69B AGMO FHOD3 LRFN1 NLRP4 ICAM2 CCDC34 ENTREP1 ZNF331 LPXN AHSG MC1R ADRB3 RGS9 CTF1 ALDH3A1 ERP27 CCN6 TBXAS1 CDH2 PRKN RBP4 FGF5 NIPAL1 USP50 NOVA1 ADCK2 FRMPD3

Column: 12916_2026_5006_MOESM2_ESM.xlsx-Non-cytolytic-Symbol
Genes (208): SPRY3 ACTL8 KLKB1 ADCK5 NMUR2 GFUS LIN28B HOXA2 ARMCX1 AFM CD40 CCDC34 POLQ FAM89B CIBAR1 PTGS1 EPHX1 HSD17B14 CD93 GRM4 UFSP1 CACNA1S QKI LETM2 ZNF567 LMAN1L FGFR2 GSTA1 BANF1 FMNL2 PALMD PCED1B SPNS2 MB GJC1 E2F1 TAF1D NANOS3 NPTX1 LIME1 CLCA1 AHSG CORO2B ARG2 SLC43A3 LGR5 CXCL1 SATB1 ZNF480 NAIP NCF2 PHF13 GLI2 NAPRT CYP2B6 CA13 NUAK2 REEP1 TBXAS1 IGF2BP1 ASMTL PHYHD1 KATNAL1 ICAM2 ANKRD18B TGM3 IL33 ZNF587B SNPH CYP17A1 MLIP ENTPD3 PTPRB CLDN6 MARCHF8 GPATCH3 CYP2C19 HSPA2 IGFL2 NMNAT2 UPK1B GGT6 CTF1 ERP27 TEK ECHDC3 NPSR1 USP50 ARHGAP1 TRIB1 PYCR3 VPS9D1 PADI3 PLIN5 PHACTR1 LAMP3 MICB ABCA10 AGMO UTF1 GKN2 ENPP2 EFNA3 RGS9 TCN2 PRDM1 TTPA RRAS2 RGS22 ABI3BP JAM3 MYO3B LRFN1 PLAAT2 CDH2 RIN3 FGF5 CAGE1 FRMPD3 CELSR3 EXOC3L4 LIN7B ASB15 FHOD3 SEMA3C SMIM19 ARLN SIRPA CYP4X1 CFTR ZNF653 ADRB3 ELFN1 ZFP69B ETHE1 GC HLA-DMB ADCK2 NOVA1 BBC3 LTF SEMA3G HOXB13 HOXA5 CCDC30 ZNF114 SLC9B2 DUSP10 TRPA1 GSTA2 S100A5 SLC7A7 SUSD2 CDK15 EEF1A2 ZSCAN10 SLC26A3 ARL10 MPP2 NTS MAPK12 PC UNC13D ARID3B GALNT13 KLHDC7A ZNF331 MC1R SH2D3C TMEM200A HMGA2 NFATC1 KCNN1 GSDMD MARK1 LDHAL6B TGFB3 ADH1B RPS6KA6 NLRP4 EFNA2 GRID2IP NIPAL1 ZBED8L SYPL1 ARHGAP45 NPW CCN6 RBP4 ATP1A4 TULP1 PRSS2 CDKN1C PRODH2 CSF1 ALDH3A1 GTF2IRD2 PRAMEF17 ALB CD74 SFXN2 PRKN LILRA2 TFAP2A TMPRSS11E DACH1 MOGAT2 WNK4

Column: 12916_2026_5006_MOESM3_ESM.xlsx-T_NK_cell_Fold-Ensembl_ID
Genes (15): UNC13D ICAM2 DUSP10 CXCL1 CD40 ENTPD3 NCF2 IL33 SH2D3C SLC7A7 LAMP3 PRDM1 CD74 SATB1 NFATC1

Column: 12916_2026_5006_MOESM3_ESM.xlsx-T_NK_cell_Fold-Symbol
Genes (18): SLC7A7 ICAM2 SATB1 ENTPD3 CD74 IL33 NCF2 CXCL1 DUSP10 GSDMD NFATC1 CD40 UNC13D PRDM1 LAMP3 HLA-DMB MICB SH2D3C
